Source: Rummagene, which extracts columns of genes from supplementary tables. Genes are given as human symbols even where the study used another organism, and not in the table's order.

Genes (6): KCNK13 IL1B NLRP3 PYCARD CASP1 IL18
Column: v1.xml-Table_3-Gene; v1.xml-Table_4-Gene

Paper: PMC13687180
